Paper: PMC4214635 (part 2 of 5)
Gene lists read by software from the paper's tables and supplementary files (Rummagene). Names were converted to human gene symbols, whatever the organism studied; row order is not kept.

Column: pgen.1004772.s004.xlsx-343_163-Gene_symbol
Genes (369): HK2 RPL28 ZKSCAN5 CIMIP2A TNRC6A MYO7B TMEM86A NPHP4 USP34 CLSTN1 CSF1 DMWD HAPLN3 GAL3ST3 SARM1 OR4A16 PDLIM2 HIC1 CWH43 GRM7 AASS L3MBTL2 NAT10 TGOLN2 IGSF9 AMPD3 ZKSCAN3 DRD4 CTAGE1 USP32 TMEM131L ACKR5 GRIN3A WDCP MAGIX SYNE1 CSPG4 FDPS DOCK5 SERPINF1 NUCB1 KLF4 ABCB11 MYPN ARPC1B VSIG4 HECW1 TUT1 JAML CASP14 DAP3 TRPC4 TMCO2 DNAH1 COL6A6 IL20RB AHCTF1 SPATC1L RPF1 JPT1 ZNF407 TPBGL CPT1C NR4A3 TAOK3 CPEB2 DAAM2 LRTM3 AFG1L ABCA7 PGLYRP2 OR2A12 CNTLN LAMB3 TGM6 DACH1 SCAF8 LINGO3 EVC2 FBXL5 MAP7D2 EPHA2 LRWD1 TEKT2 CTSE NCKAP5L FCAMR TRIM29 OTOF ZNF546 SIRAL1 CCDC186 PDGFD ADAMTS2 TCF3 CACYBP TWSG1 RET NSD2 DNHD1 GUCA1C COL11A2 CCDC152 EXOC2 IP6K3 SPTBN2 ASCC1 STKLD1 SORCS1 NRF1 ANKRD11 REV3L MMP3 EFNB2 CCDC92 C2orf76 ADAMTS3 WDR31 TUT4 FMN2 BBS2 HOXD8 HSPA14 OSGIN1 HYDIN GEMIN5 DNAAF1 VRK1 VPS8 TENM3 ZNF772 GPRC6A USP42 KRT3 KCNH8 FPR2 PPP1R9B TMEM168 ADH7 SLC10A3 PCDHB8 FOXF2 EN1 LGI3 USH2A ITGAE SPC24 BAZ2B SIRAL2 DNM1L COL27A1 KRTAP1-5 MRGPRF DOP1B PEX26 CHD6 CD300E ESPNL GALNT16 BSN CRAT KNTC1 PTPN11 CDH23 RGS19 SFT2D3 ATAD3B ZNF521 CHST14 MYH3 DNM2 MAST4 HMCN1 PPP6R3 TRIM50 FOXRED2 CACNA1E TPD52 KCNK13 DNAH11 EIF2AK1 ARMH3 ECT2L XIRP2 PPP1R3A RELA GPD1L EPB42 PNMT ADCY7 RNF224 C11orf24 RAX TXNRD1 SNX27 GCM2 ODF2 TANC1 KCNC1 UVSSA TMEM62 NTNG1 PI4K2A FBXO40 TAF1L SLC25A13 POLH BAG6 WDFY3 BBS9 OPLAH CCDC170 DENND5A TMPRSS3 ENPP6 GAL3ST4 LAMA2 C4orf46 RECQL5 ASB10 KLHL5 TJP3 KLF13 NMBR BPIFB3 CLDN5 LYST ZNF395 SYNDIG1 H1-3 MAN2B2 NTRK1 SOBP IFT140 HMBS CSAD FAT4 ASCL2 ALPK3 SAP30BP NUTM1 NRG2 LRRC7 GDPD5 MBD2 STXBP2 ALX4 EP300 CCDC102A JAG2 ESRP1 GRPR MYLK KCNQ2 ICA1 ZNF519 VPS45 MARCHF9 FAT3 CHD8 TCERG1 PCNX1 FAM13B SMTN PLSCR1 OR1K1 LINGO1 ZNF133 MCM3AP JADE2 MRGPRX4 FBN3 MCOLN1 SOCS5 ACY3 ZNF572 ZNF726 AK7 SPHKAP UBXN11 HLA-DOA SIGLEC1 VIT TBCD TUBGCP2 ATR MUSK UBR4 IL16 PTPRS PDCD11 PRM3 ARHGAP10 CNTROB SCARB1 TMEM132D CEP350 SETBP1 SIGLEC6 CAMK2B DNAH6 LRIG1 YEATS4 KLF15 CDH24 TIPARP NOS2 GBP5 SS18L1 SETD2 CSPP1 PPP1R14A AIRE BDP1 SPATS2 ETS2 IL10RA KIF2B FERMT3 LRRC58 GORAB JPH2 ARHGAP44 IGFALS CD109 BNIP5 A2M ZDHHC7 CACNA1B WDR27 KCP SETD1B OR2D2 ANPEP CHRND RBKS HIPK3 RBM12B GGA3 ATN1 SLCO5A1 HLA-C DEGS2 IMPACT NCOA6 ALOX15B PLIN4 SHANK1 WNK1 NLRP8 GPRIN3 ZNF236 ZNF213 SEH1L SOX18 CFAP92 CENPF SACK1H RALGAPA1 HERC4 COQ8A DIPK2A ARL16 MON2 RABEP1 MAMDC4 RAD54L PKP2 PHLPP1

Column: pgen.1004772.s004.xlsx-452_202-Gene_symbol
Genes (396): XKR9 CIAO2B NRAP SEMG2 AP5Z1 CNIH3 SIPA1L3 ASXL1 TSC22D3 VSTM4 RALGDS ZYG11A GTPBP1 CYP27C1 COL5A3 TNFSF10 PRORP OAS2 PHKB HMBS AGAP3 PGAP4 LRTM3 GPR135 LHX5 ENKD1 ITGAV GUF1 RBM20 MYBPC1 EXOSC6 IL32 TBATA DDX39A GFAP TNPO2 DSG3 SACK1F BKGD TSPEAR OSR1 PRDM6 HECA AOC2 ZGRF1 GRAMD2B DSG1 OR52R1 TXNDC16 RABGAP1L CAPN11 TLL2 PHRF1 SPMIP7 CCR1 WDR62 ZEB2 FOXE1 ARHGAP5 MUC2 HR LETM1 TTLL1 DNAJC3 NUP188 DENND5B OR8B8 EYS ZNF480 TBCK RPA1 KIRREL1 ZNF746 ZBTB49 VIT VWDE EXOSC10 SLC5A8 ICAM1 USP4 CATSPER3 UMODL1 MYO9B MUC4 STMND1 PNPT1 PYHIN1 TMEM38B GBE1 TRMT13 RCC2 BIRC2 H2BC18 RINT1 MYO19 HELZ2 OLFML2B RAVER1 SDK1 REST ZNF763 CHTF18 CSPP1 LRRC69 SON HUWE1 ANXA11 MED12L LCOR C1orf94 STAB2 OR10AD1 DLL3 MTF1 NOD1 PARVA BCL9L DCBLD1 MYOM2 MEGF8 GTPBP2 DXO HLA-DQA2 EHBP1L1 SAXO4 EFTUD2 ZNF780B MTHFD2 SULF1 SERHL2 RILP TRPM1 COQ10B NSD3 CARD14 SPART FMN2 DNAH8 APBA3 LATS2 IMPG1 COX5A HDAC10 THADA MYO3A PRAMEF4 MLIP KLHL38 PLEC TIRAP CREB3 DERL3 RUFY4 ATP2C2 PKD1L1 BRF1 WDR86 MTDH DOCK7 AARS1 RBM28 OR2AP1 PTPRZ1 SLC25A24 GHSR IFIH1 GRPR CSMD1 RPUSD1 GIGYF2 AQP6 MAP1S UBE2J2 ANKRD52 VPS33B QTGAL MT1B SLX4 BRWD1 SLC27A4 PLK5 MYH15 GPR132 ZNF235 POLR3B XG ZNF641 EPHB6 ARMC6 SEMA4D NHLH2 CASKIN2 WRN F5 NIPSNAP3A ANKZF1 OLA1 MYO7A NSMAF IER3IP1 BTBD2 CNGB3 PPP1R9B SPATA31D1 POLR2B WDFY4 CLCN4 DYNC1H1 TGFBR2 LMAN1 UBR2 WDR90 MS4A7 RABL6 KIR2DL1 CD44 CFHR3 IPO4 FAR1 KLHL6 EID2 LYRM1 RPH3A RPUSD2 KNDC1 MTCL1 PADI2 FRYL FAN1 ADAMTS5 ZNF142 ESPNL MYH1 LRRC8E ACACA TOR3A APC IQGAP1 CFAP45 ZNF780A PPP1R7 PPP4R4 ZBED3 PRKCD NBEAL1 BTBD8 NHERF4 UNC80 TMCC2 DACH1 TBL3 BTNL9 MOGAT3 RTKN2 ZNF549 SLC26A7 NRIP3 ZNF610 CLN3 INSC LCA5L TNC SKIDA1 AMH TMEM131 PYCR1 ZNF318 LMCD1 ALPK3 SLC4A5 HLA-G CCR2 ABCA13 CAMTA1 MASTL ACIN1 ZNF616 PGAP1 ARID1B IL36B RTL1 PKHD1 ITGA2 RNF216 HECTD1 ECSIT NPL TICRR ST6GALNAC1 PIK3C2B SCNN1A SND1 SCGB1D2 TIGD7 TMEM161A ADNP HIVEP1 TENM4 SIGLEC5 CACNA1B ACER1 TET3 LAMB2 TNXB PLPPR2 ALKBH5 KRTAP19-1 MAF HLA-DQB2 ATR NLRP10 SIGMAR1 NOTCH1 MUSK THBS2 ZZEF1 PACSIN3 POR MRPS9 PIWIL2 GPR142 ZNF445 CCDC141 ATXN7L2 DIP2A CDK10 MAP3K15 KSR1 ARRB2 CTNNA2 SUSD6 ZNF75A NR1H4 KRT84 NEIL3 PARP12 PIK3AP1 ALG13 SPDL1 TREX2 GSTCD NUAK2 DARS1 PKD2L1 AHNAK2 STX7 MTSS2 SLC12A2 DOCK6 UHMK1 DMAC2 SPG11 NEK3 ARMCX4 KIDINS220 PLB1 PPARGC1B VEZF1 CCDC88C SHROOM3 SYNC DNASE1 SNAPC4 DCC ITGA11 PTGER4 HMGCLL1 CDH23 SLC39A14 HECTD4 SF3A3 D2HGDH BDP1 DNAJB6 KNL1 ASB10 MYH9 FRMD4B ABCC8 RIMBP2 ZNF749 C1QTNF6 TPGS1 SPTBN2 ZNF33A NEB CERKL CHST8 C16orf90 ZMIZ2 COBL LRP1B G6PC2 EFNA2 MTOR FLYWCH2

Column: pgen.1004772.s004.xlsx-580_240-Gene_symbol
Genes (388): ZNF141 CD79B ABCA13 CPB1 WDR49 SDF4 IL6ST EME2 GPR107 ANXA11 MYH13 ADAMTS1 ADCY7 ATR STAB1 TSHZ1 ASXL3 LGR4 CMYA5 GPRC5C DPP9 FAM194C TDP1 SCRIB TIGD5 POMT2 GSG1 HK3 HP EFNB2 ACOT8 ERMAP POSTN CAPN8 ETFBKMT HK2 NDRG1 SCN9A MUC16 MUC17 TPBG RREB1 RBP3 SLC17A9 WDR7 FRY SHISA7 SEPSECS CCNE2 TEAD4 SIRPG GIT2 ADCY5 ATG2B WIPF1 HACL2 ZNF22 ZNF112 ACSM4 ERICH3 SCNN1B ZNF24 LRTM3 AHNAK2 SLC24A3 ATP9A MYO18A ABCA5 ANKRD11 RYR1 SUGP2 MAGEF1 ETAA1 PDCL2 KRTAP9-1 SH3BP4 ACOD1 ANP32A CPT2 ENDOG KRTAP19-2 PRSS12 SH3BP5 MRPS17 OR13A1 EXTL3 MCF2L ANO1 EVX1 NRDE2 IGF1R FOXC1 SULT2B1 NECTIN3 HECW2 PSG11 ATXN10 GLRX3 ZSCAN10 KIDINS220 HIP1 MYO5B USP30 IQCC NKX2-8 TSHZ2 SWT1 CLNK PRAMEF12 DCAF6 IGLL1 SYT1 ZIK1 EMSY PML KBTBD2 EDEM1 MYO15A GANAB OR4M1 KDM2A PCCB IGSF10 PTPRD SWSAP1 H6PD IGSF9B KLK14 ZNF253 BIRC2 KDR TIMELESS HINFP KRT4 BRCA2 MYT1 NUP205 ITGB4 ZNF717 EGLN1 ABCA6 POP1 CST8 MARCO SPTY2D1 APBA2 CC2D1A USP54 ISG15 ITGA11 BCAS3 FER1L5 MAD1L1 MYO3B NMUR2 CEP104 TMEM86B C16orf96 SLC25A13 CCKAR DSP GTF3C1 CLEC10A ARID1A CRISPLD2 EEF1AKMT1 HEPHL1 ISLR2 VPREB3 PKD1L2 HGFAC DAPK1 NCBP1 SHROOM3 ZNF729 PLEKHG1 TEX9 MAP3K1 SOSTDC1 CELSR1 ATP6V1G1 HTR1F ZBTB49 DNAH10 H1-1 BACE1 CYP4A22 CIROZ RELN KLK4 PCYOX1L NEK9 LAMA2 ZC3H15 MAP3K10 MAPK4 MTFMT WNK1 EPB41L3 SSC5D CLIP4 OR2AT4 PRR12 SP8 H1-6 SEMG2 FLCN IFNLR1 PLA1A ADCY4 TTC39B KRT86 COL18A1 ZNF14 DPEP3 LRRC23 UBE3C PTPRZ1 IPO5 GTF3C6 MROH2B TRPM2 TMED6 DLG5 PDE2A SLC25A25 ESYT3 ZYG11A HFM1 HPS3 DNAH6 CPTP PER3 MGAT3 HDAC7 LRP3 KMT5C XIRP2 EFHB SRRM2 COL22A1 FBXO39 ZKSCAN5 VPS13B MIS18A DOT1L CATSPERT EGFR SLC4A11 KDM4B C11orf24 FNDC3B SYNE1 TNK2 FCGBP GOLGB1 COL6A3 LGI3 MAPK8IP2 SLC4A1 TRIT1 KCNJ16 C6 GAK A2M CSF2RB NCAPH2 TDRD12 FSCN2 ARHGAP29 TAS1R3 POLR3A MYADML2 MYO1B VPS35L SREBF1 GRK1 CLPTM1 RASGRF2 SLC22A17 SPATA2L WRN CACNA2D1 SLC25A14 FSIP1 ZNF839 MUC6 C12orf56 PBK HOXB13 AGO1 SLC5A1 TMEM61 PCNX1 DNAH14 PNPLA2 PTK2 ZNF18 ADHFE1 SAMD11 RFLNB RASGRF1 AHCTF1 HIF3A XAB2 WDR81 TROAP GLDC IL11 AIRE PROSER3 MIER1 EEF2 CCNP TRIM62 FLG VWA5B2 ABCA7 MEF2A METAP1D OR14C36 UPF2 ANO9 CXCR5 ZNF565 ANKRD31 CCNO RESF1 PKN3 G3BP2 RASAL3 CDK5RAP2 DHX36 IQCF3 OR52E8 MYH9 AFG1L CPLANE1 ARFGAP2 ZNF57 EP400 IMPG1 EVC2 NOTCH1 LRRIQ4 SPTBN1 QRFPR CRYBA4 LIG1 NHSL3 CELF4 ZNF599 NOS3 COL9A3 GUCY2D NAF1 FANCM ANLN EPHA7 SLIT1 SORBS3 SCARB1 USP20 ZNF844 CYP7B1 ACTG1 CDC34 GCC2 MUC5B IHH ZNF598 HP1BP3 RIPOR3 ZNF860 KLHL30 SRRM1 SDK1 APBA3 LSM14B SYNM TIAM1 DBH PPOX ACSF3 KIR3DL1 SPATA9 GREB1L COG7

Column: pgen.1004772.s004.xlsx-670_267-Gene_symbol
Genes (370): VANGL2 NANS COL7A1 ZNF638 CASP12 CCR7 OTOF PKHD1L1 ITCH MTCL2 MMEL1 DOK7 MYOM2 SLC27A4 KRT36 DENND3 CNTROB DCBLD2 FMNL1 RABGEF1 TOPORS CSNK2A2 EIF2B5 TSPOAP1 CPN2 CACNA1E PTCH2 COL13A1 VPS36 SIK1 COPA CDH5 ZC3HAV1L GMEB2 FZD1 NIF3L1 ANXA13 TBK1 PALD1 RNF207 CCNL1 C1orf159 ABCA12 COL19A1 ADAMTS15 BRD2 NCKIPSD RGS22 OR10H4 KIF19 ZNF212 AMBN PDGFRB ENDOU RUFY2 SLC5A2 HSPG2 FAM228B PPARGC1B POLR2B PRDM11 BLTP1 GPSM3 PTPN23 MTCL1 SLC6A7 CENPB MTMR4 DDX50 CCN4 USH2A SMO ELN HTATSF1 MICAL2 TRIM72 ZNF503 CHAMP1 PPP6R2 OR1N1 MMP25 COL17A1 LBR AFG1L WDFY3 COL18A1 ZNRF4 B3GALNT1 NUTM1 SPHK2 ZNF317 TCERG1 HTRA3 CHD7 ZYX LILRA6 ADCK1 DOCK4 IL4I1 LPIN3 H2AC4 SCN10A PCDH7 GTF3A FCRL3 S100A4 NPAS3 LRIG1 SPTB TBC1D1 CD34 FBXW5 C2CD3 NAXD HOXD13 SLC22A31 ZNF236 MMRN1 BOD1L1 ABCA13 ZNF536 UNC13C DSC1 MYT1 EXD3 RC3H1 BAIAP2 PLXNA1 ZNF468 MKI67 MYOF ST14 NINJ2 AFM SIGLECL1 MOV10L1 ZNF543 GSTZ1 WIPF1 GASK1A SYNE2 ARID5A SPATC1L DHTKD1 CARMIL2 IARS1 RALGDS DGKZ FOXQ1 BCL7B C10orf53 CDH11 DYM GZF1 TGS1 PLA2G2A TKTL2 CDH26 TSGA10 IFT122 EPN3 CHD6 MPP4 CNTNAP5 ZNF778 MPHOSPH8 CFAP61 ERBB3 PAH SCAF1 NLRP6 GIPC2 DOP1B CFAP251 DNM2 G3BP2 FAAH2 FAT2 CPEB2 LRRC8B ARK2N CELA2B SPAG17 MCM4 ABCG2 ZNF598 DNA2 PRCC PRKN SRCIN1 ZNF8 MYOM1 JARID2 LCOR MYO7B MCHR1 SCAND3 POLR3B TENT5A CYP39A1 CDH16 NAV3 N4BP2 UTP20 PLA2G4F GDPGP1 SMTN CD163 SLC9A5 ZNF469 KIAA1217 VGF ACBD6 PTK6 DNAH3 CD3E JCAD TSC2 TMPRSS7 OASL MYO16 SH3BP1 CRYAB KREMEN2 MAPKAPK2 DHX37 CCNB2 BSN NRG2 NCAN DHX16 CFAP45 TTLL9 KIFC2 UTP25 SLC25A13 BEND3 CCDC22 CENPT C2CD2L ACOX3 CLN6 MIEF1 DHRS4L2 ST8SIA2 VWA5B1 ZDHHC5 CNNM3 CSMD3 CNTN2 NOTCH4 AQR COG5 HMGCLL1 RAPGEF6 IQGAP3 OLFM2 HGFAC LAYN CELSR1 TTBK2 TLE4 VPS13B SPEN PAQR8 ATF7IP2 NRG3 PTPDC1 HSD11B2 SLC37A4 LAP3 MROH6 NANOS1 ZNF395 MUC12 CEP192 SIGLEC15 FAM131A HIVEP3 ZNF770 S1PR4 MYO18B MYLK SAFB2 PLXNA4 CASQ1 ADAMDEC1 ZNF783 SPEF2 ARAP3 FAM193A SIPA1L2 OR2D2 RHBDL3 TRPM5 EPS8L1 DYNC2H1 PTPRM KRT15 OLFML3 CIT SYT2 TBCD ARSD PSRC1 C1orf115 MINK1 CYC1 GRHPR SLC26A9 PXN DIPK1C SETD2 KCNIP4 WWC1 HLA-G EXTL3 TTC9C OR56B4 ADAMTSL1 ZNF587 CEP97 MTMR9 TASOR2 CUL7 SEMA6B AGBL5 GOLGA3 MARCKS ZNF512B ZNF678 AHNAK BRD1 NDUFB10 SEBOX NECAB2 CACNA1H SCARA3 SMC3 SLC28A1 EWSR1 PIEZO1 KIRREL2 CTNNB1 MXRA5 APCDD1 SLA2 CR1 SLC34A3 EPPK1 LRP4 CNTNAP2 TRIB3 DNAH2 CPNE7 TUBD1 SMKR1 MAMDC4 SULF2 CRYL1 FSIP2 DNAH9 BBS2 AMPD2 TNFRSF19 ZNF79 FBN3 TRPC6 C2CD4B HS3ST1

Column: pgen.1004772.s004.xlsx-692_274-Gene_symbol
Genes (509): SPOCD1 OSGEP ADAMTS18 P2RX1 MFN2 MZB1 CENPE RBSN C2CD4A SLC12A2 NGFR ACSM5 IGF2R EXOC3L2 ZMYM4 MAGEB16 TBC1D12 GRXCR1 ALAS1 CD68 SUZ12 PCDHB4 RBM33 ASPM SETD1A NIBAN2 L3MBTL4 DENND2C SERGEF PLB1 MTCL2 CHRNA6 DTX3L SHROOM1 ADAMTS19 FABP7 VWA5A CLSTN1 NEB THAP4 HECTD4 SARS2 APOB MYH6 MYO3B CCDC171 RASAL2 PHF14 AMER3 SF3B1 VWA8 OR10Q1 OR10G3 MUC17 ZNF445 TBX2 PFKP POLQ NTNG2 ZFR MSRB2 RNF44 ZNF148 SULT1C3 ATP6V1B1 RANBP17 SLC2A6 PCDHB7 NNT PARP1 CNTN3 C12orf75 SLC18A2 HBS1L ZNF530 CNGB1 ZNF740 KCNH8 UGT2B11 FSIP2 COPS7B IGSF9B ADAM23 BBS4 TTC38 PARVA BST1 MAN2A2 CEP170B CPED1 FAT2 POFUT2 DMRT2 CTNND2 KIF26B TMEM41B LAMC1 TECPR1 TMTC4 PDLIM3 FKBP4 HADH STAU1 VPS16 SLC3A1 DOCK7 PDE6C MYO7A NHSL1 PRMT3 CREBBP MACROD2 SLITRK2 CDK5RAP2 ZC3H6 SRSF5 KLHL13 ADAMTS20 DHX34 CRLF1 TUSC3 OXA1L ZBTB39 GPNMB DMAP1 ZNF575 NUP155 YWHAE SPIB CALR3 VAC14 FBXW5 PIDD1 INHBE C5orf34 EGFR HPS4 TIRAP MYH13 ALPK1 ABCA12 DISP1 TMEM250 PPARGC1A BTN3A2 ZFHX4 ZBED5 EFNA5 OR2F1 CNOT3 COX11 METAP2 UTP20 LAYN FRAS1 TSFM FUS KMT2C MYL1 HDGFL2 IGSF10 MEI1 SRPX2 IQSEC3 RBMXL2 MCM8 ACAP3 PLCD4 AFAP1L1 MS4A2 PCARE RARS2 ASCC2 VMP1 BCAR3 TEX15 LRRC3C LRWD1 CCNQ PAK3 FTCD TNN RAB11FIP3 RIPOR3 DGKA HYAL2 CPT2 HAUS4 MRTFA PRSS36 ASIC3 CLDN4 CAMTA2 ABCD2 PTGFRN EFEMP1 EVI5 ZNF419 USP11 TAF4 SLF1 TRPM5 ZNF223 USP2 AHI1 HSPA4L STK38 SPHKAP PIGQ LRTOMT PHF3 ZNF512 MMRN1 OARD1 SPHK2 CNPY1 PCDH11X OR8A1 CHIT1 IQCN PCDHB15 DENND4C VCL SH3TC2 FREM3 ZMIZ1 DUSP22 HMGB2 MVD OR5H14 NUAK2 PMFBP1 OR10T2 BTBD17 BTBD7 BEST1 GSK3A FBXW7 TRIM37 OTOP2 SNX4 C9orf152 GRM5 FLG SLC16A7 PIGS HDAC4 H6PD CSMD3 MUC16 ZNF780A KCNG4 TBL3 ZNF329 SLFN11 HIRIP3 GPATCH4 CTNNB1 ZIM2 PNPLA5 TMC3 LARP1 CELSR1 HEPHL1 LILRA2 PFN4 TACC2 COG6 MT1H ZNF414 URB2 NACC1 SORCS3 MAP2 HTT ZAN CFAP100 PSMA8 RIC3 BAHCC1 NCOA3 ANKS6 ENPEP NCKAP5 HRNR UGT2B4 MAGIX GCNT2 OR2C1 TTF2 LILRB5 TGS1 DAB2IP ERICH6 PKD1L1 CIBAR2 EPHX2 ZNF282 MED13L RENBP PHLDB1 IFT70A IKBIP PARP9 VEPH1 HSPA12B TAAR9 NAP1L3 OBSCN DGKG HEATR5A DKK3 SOD3 CASKIN1 ABCA13 HELZ TNK2 ZNF827 PRUNE2 PRRX1 ZXDA MTREX EFNA4 UBXN6 CRB2 SAFB2 OMA1 SSTR3 DCST2 COL7A1 PAXIP1 SNAP91 MICALL1 ZBTB7B PLD3 DAPK1 MOSPD3 PAPPA2 NCKAP1 CCR2 SLC3A2 FNDC3B VWA5B1 GLP2R HLA-B SH2D1B FXYD3 SLC22A1 ZNF610 ANKMY1 MYO7B SLC30A1 TBC1D31 ADAP1 C11orf65 RRH SFI1 HMOX1 FBXO7 KIF14 PEX19 DNAAF8 SHC3 CDH18 CAPN14 SASH1 TTLL9 MAMSTR MSANTD1 POLR1A SCIN CCNB1IP1 MKI67 LMOD3 BSPRY TMEM254 HUWE1 ANKRD34B GRAMD1B GLB1L2 CARD9 TAS1R1 CTU2 CYB5B TUBGCP2 SGIP1 CCND1 KATNB1 LYPD3 RIPK2 SKIDA1 PIGW GLT8D2 ITGB4 RELN HACD1 VPS13B MYH14 MYBL2 OCEL1 SVIL NWD1 DNAH5 PCDHB8 CEP104 OR8B8 CTSV DENND4A C5orf22 SOX13 SLC4A11 FEZ1 CD3E YLPM1 SMARCAL1 PLCB1 CRACDL MBTPS1 ZNF101 ORAI1 MSL2 FN1 ZC3H7B SLC39A14 YTHDC2 APOL1 PLEC ZNF182 ATAD2 TYSND1 SPAG5 ZNF532 GPR137 CEBPZ ABCC8 SEC31A KIF16B SLC10A2 ASCL1 RBM15B USP53 NTSR1 BSN JAK1 AATF SIPA1L2 PCED1A ITPR3 SF1 MEP1B LHX2 MTCL1 ZNF404 PPM1B MX2 SLC35A3 SPATA20 ISL1 OR10A3 COL5A1 USP42 ITSN2 BCL9 PML ZNF534 TLR9 IL5RA DGKZ CAMSAP3 INSR CDK17 NES SLC12A7 GLIS1 WWC2 RBM43 KIF17 FANCA ZNF584 NOM1 RFX1 CLDN23 DNMT3L ZFHX2 CCAR2 SIGLEC15 IBTK GUF1 ZNF592 ZZEF1 PRPF19 GCC1 HPGDS ADGRG1 GRK4 PRSS35 FANCE ZNF19 UNC13D CAPN15 LILRB1 TBC1D9B POLR1F ACTN1 KCNAB1 SRCIN1 DSC3 BAIAP2L1 CYP26C1

Column: pgen.1004772.s004.xlsx-702_278-Gene_symbol
Genes (538): CCDC88A WDR64 EFEMP1 GCN1 NAT14 PTPRU CTNNBL1 ZIC5 EIF3B TMEM63B ARHGAP22 ATOSA CSMD1 PRKAR1B MAP1S IKZF3 SRRM2 TBX19 FNBP4 SAMD1 APPL2 PLXNA4 RYR1 ALOX5 ANO2 MITD1 POMT1 ARHGEF10 ZNF236 CHMP6 MUC6 OIP5 LARS1 DUS1L PDE3A GIMAP7 PCM1 ZBTB9 OR1C1 DEFB1 TIAM1 SOBP TRAF2 ZNF708 KLF17 WDR17 CEP85 LCA5L ENTREP3 PDE11A STIM1 NFIB ALKBH5 BPIFB3 JMY MYO5B H3C4 BAZ2B NUCB1 LARS2 ZNF180 RASL11B DRD3 MLXIP DDX60L SYNRG PKD2 ZXDA TH CCDC142 GPC5 CACNA1G TRAM2 CLPTM1L MARVELD3 SPAG16 SYCP2 F11 DNAH17 FH ZNF282 STAB1 CHPF2 KIF1A PRR35 TNC PRDM15 CPT1A GLDN ABTB2 ASAH1 POLR2D E2F3 SLC38A5 PCLO AVIL FAM110A GGCX TMEM200C SRPRA CASD1 PAWR CELSR1 KCNT1 GAS2L2 ZNF726 CFAP61 RAPGEF1 TM7SF2 QRICH1 ABCC11 DNTTIP2 TSHZ2 TENM2 DCST2 GPR176 NOP56 IVD PINK1 AOC2 KRCC1 NEUROG2 COG5 PCDHB15 TMEM182 CCN4 KIF26A BNIP2 DCHS1 KCNN1 PCNT WIPF1 THBS3 ASPM COL6A3 SLC22A13 ERBB2 PCSK5 XIRP2 ITPRID2 C3 CLEC4F ZNF350 TNXB OR1S2 UBQLN4 DNAH14 PRSS21 TBC1D14 OR52E6 LRRC8B COL5A1 PLXNA2 LRRN1 SEZ6L2 SLAMF7 TTLL11 SERPINB3 NRIP1 CAPN5 NAV1 INTS12 MYLK VHLL CCDC40 MEGF8 ZNF451 PRKCSH PKHD1L1 ARSG TRRAP RHBDF1 GRIK1 DSN1 CSMD2 ASH1L NPC1 MRGPRE RBBP9 PRMT2IP MYL10 FAT4 KRTAP13-1 NRL EPB41L5 RABEP1 SLC25A16 SQOR ANAPC7 AKAP12 HAVCR1 AMER1 SOX12 MLPH INPPL1 ANKS3 NIBAN1 DCTN1 GPR158 HMCN1 VPS13B RBL1 PPP4R3B BAHCC1 SALL1 MMP25 MCM3AP ZFYVE1 ZFHX3 DENND2A PHYH TTC36 COL18A1 PLEKHG4 FSIP2 TIE1 SLC23A2 ADGRG6 GBP1 EML4 SLC10A4 UBASH3A ZNF319 MAGEL2 BAZ2A ZC3H18 DPH1 HCK CFAP46 USP16 C18orf21 IL23R CCDC63 PLAT AVPR1A CEP72 LAMA5 SNTG2 PKD1L3 ARL14EPL KEL RCSD1 ETS2 PRDM2 E2F1 SPATA25 MSANTD1 CATSPERD CTSB ARHGAP20 MORC3 CRHR2 ATP10B DNAH12 CHRM3 TMEM38A KLC4 TMPRSS11A TNFRSF11B SIPA1L3 POGK SULT4A1 TAL2 TOE1 BLOC1S4 FSD1L MCM10 IGSF10 MADCAM1 C2CD4C ZNF675 ARHGAP32 MAGEB18 SPATA31E1 SERPINA9 LIPJ TMEM151B FAM228A MUC16 ATP8A1 CD44 QTRT2 BLTP3B SYNE1 USP36 FLT1 GALNS DENND1A ARFGEF3 ACYP1 GPR88 GUCA1A SRRM3 HS3ST5 H2AJ TRIM37 ZNF837 ZNF512 VSIG4 KIF21B COL6A2 HPS5 PKDREJ TRIB3 TTLL12 CX3CL1 SLTM DHX38 TIMM50 MUCL3 ANKK1 PEPD USP44 LGMN CDCA4 PALM PWWP2B E2F8 SEMA4A EFCAB13 ZNF229 NPAS2 CD5L SMU1 DPYD PRMT2 FCN1 LRRC42 LRRC49 EPG5 SLC6A17 KLRB1 PKN2 SH2B1 SMCHD1 SPTB GSE1 TNFSF8 FCSK IFT56 CDH16 CLCNKB ERMARD TLE2 LCN9 SUSD2 MN1 DHX34 SAMD3 ANKRD6 TUBGCP2 SIGLEC1 PCDH12 ZBTB7C ITGAX FAM221A ADARB1 TBL3 WDR7 CCM2L MAST4 CGN SWSAP1 POU1F1 CHD5 SRARP WWP2 GASK1A ATP2C2 CC2D1A GFRAL ADGRE3 ANKRD44 PSG9 SCGB2B2 LRRC71 TRAF4 GBP6 ERCC4 TSC22D1 UFC1 ABCF2 ZSCAN22 RNF135 HCN3 MYBPC3 CAPN8 SLC60A2 PSMB3 FAT2 RBMS2 FIGNL2 TMPRSS6 MKRN1 ATP2A2 GBA3 ADAMTSL4 SNRPB CASP2 TPBGL DEPDC5 KIAA1549 METAP1D TTC28 CCDC14 AIFM2 BRD1 SETD1B SGO2 CASP7 VPS13D XKR6 NINL PACSIN1 USHBP1 SCUBE2 CLDN17 ACD ABHD13 KIAA1671 CRACR2B DNAH11 OR51S1 SOX30 FRYL SLC4A5 PKLR NACC1 VPS41 SMPDL3B VARS1 EXTL3 ZNF362 PRR21 PHF8 TCERG1L ZC3H7B NCLN SPAG17 ART5 SPECC1L ATP7B RNF14 CNTROB NAPG HSPH1 ADAT2 MSH6 DOC2B ABHD12B EEF1AKMT1 CCDC17 BLM ROGDI AXIN1 PRRC2C UBTF PRUNE2 CELSR2 CIMAP2 ZBTB2 ZNF486 APCDD1L PTCH2 TRAPPC11 DNAI4 SERPINA11 SMPD3 MSLN VASH2 NIN SEMA4F TTC3 MMP24 HLA-DOB SCNN1G ARRDC4 FAT3 FAM50A SPATA13 AASS MEF2A CNOT4 P2RY6 MARCHF8 DSP SACS ZNF710 ANKRD63 GLRA3 ADAM20 KIAA1614 FRY TMEM198 RYR3 DNAJC6 SPNS1 DMTF1 ZEB1 CRELD2 KANK1 THBS4 ESPL1 SALL3 CAMTA2 ZWILCH ZNF205 TSC22D2 EPCIP OR9A2 CACNA2D4 GPRIN1 OR10A7 ATP13A2 ANPEP PPP1R13B NMT2 RREB1 TERF2 ANKRD30A CLDN9 SHD METTL22 SLC25A51 SIGLEC8 TM9SF2 ACCS AFF3 EPHB4 CNBD2 CFAP251 DECR1 KDM5B NCR3LG1 FSTL5 RBBP5 GCNT3 CHD6

Column: pgen.1004772.s004.xlsx-762_297-Gene_symbol
Genes (398): AOPEP MLN IGFBPL1 BRD1 RNF208 GBP3 OR5T1 KLHDC7B CNTN1 MAPK8IP1 SLC16A3 MIA3 RBM20 SLC51A INCENP ZFYVE9 CCNP MAN2C1 C2orf81 CBY3 RNASE3 OR7C1 BIN3 ZMIZ1 ZCCHC3 SEMA4B MXI1 WDR90 MACF1 RRBP1 PI4KA MAGEA1 ELN CCDC158 GRAMD1C DSG3 KALRN ECE2 EOGT SLC46A1 SNRNP200 GJA10 NPHS1 FSAF1 TNRC6B H3C4 UTP20 VSIG10L HSF2 SUPT3H CALHM1 ZNF780B ARID1B COL18A1 COL27A1 MAN2B1 ZFHX3 ARHGAP29 GCAT GDF5 DOK6 SCNN1G TARS3 ZC2HC1A MISP CACNA1S STRN4 C4orf17 MTIF3 FLYWCH1 RAVER2 SCN8A LGALS1 ZPR1 PKP4 SSH2 GAPDH GUCD1 NOS3 RAPGEF6 NXPH1 F11 SPEG ARRB2 CROCC MCM9 TBC1D15 KCNH5 POLN NFRKB PCDH12 KIF26A ZNF516 SPTBN2 MRC2 MTCL2 KIAA1614 GAK NUFIP1 OR2T11 ZNF281 LMAN2 ABCA6 RFX1 SP100 USP40 DYRK1A RPS6KC1 RAB11FIP4 FAR1 AFTPH LSS CRYGA MGAT3 PPFIBP1 CACNA1A PCDH18 NLRP4 TMCO5A PCSK4 GALNT5 RPE S100A7A FCGR2A MTFR1 ADGRF1 PARVB SH3RF3 SLC23A2 KRT3 LRRC4B RBM12B NEXN KIF1C PTPRF H2BC3 CEP89 APC COPS7A SMC6 TARBP2 CBS CEP70 ABTB1 ZFPM1 UCKL1 DNHD1 EDC4 ELAVL1 CENPF TMEM270 STYK1 ATP2B3 OR1S1 MYH2 ZNF155 PCM1 HDAC10 B4GALT4 KRT35 GLIPR1L1 GIMAP8 PICK1 C8orf58 CATSPERE IQCC CLIP2 ZMYM2 PARD3 WASHC4 SCN9A STKLD1 BOLL PIGN TRIO NCKAP5 FUBP3 SLC14A2 IL12RB2 NLRC3 CEP72 HAO2 ZNF682 ST6GALNAC2 C16orf54 ZNF487 TBC1D17 C1GALT1 NUP153 MAP3K1 KDM5B ATP2B4 SHANK2 C16orf89 MTDH PTCHD1 CENPE MED25 PRB2 DNTTIP2 FLII GSPT1 PER3 EIF4G3 MYH13 IL33 PKHD1 VPS11 FBH1 ANKLE2 SCIN ALDOB SEC23IP ERAL1 PCBP4 AVPR1A CSDE1 C11orf65 HFM1 KIF13B FANCE RYK SETD2 NPFFR2 HPCAL4 SH2B3 FZD4 POU3F4 MRE11 KCNB2 ATXN7L1 ZNF333 ME1 FMO2 SKIDA1 MYO9B ERAP2 SLC25A44 TAF12 TEX13B HYDIN USH2A ILF3 RYR3 GSTCD CNTLN TMEM184A ANKRD44 COL4A3 BAMBI TINF2 CAPN15 KCNK5 ABCC5 KCNK17 TTC38 POP1 CARNS1 VPS13B DNAH9 APOB NPHP4 IFI35 PRKCQ PSMA8 RRAGD DYNC2H1 RTN3 FCHO2 THSD4 AKAP4 DENND1C VAT1 TBC1D1 OR5H15 ZC3H7B PSD OR6P1 DLG5 VPS52 SELENBP1 ZNF45 FRMD4B APBB3 LRP3 SIN3B ATP5MC2 MAK GTPBP3 EPHX2 S1PR4 WDR89 MASP1 ROR2 LAMA5 MYADM TTC28 BTBD7 RSL1D1 NUP205 COL5A2 APOL4 RHOBTB2 NWD1 DDB2 PHF1 YDJC KIF21B OR1N2 ZNF142 SLC23A3 GP6 DNMT1 ZNF211 SLC17A7 IFNAR2 CAMTA1 PWWP2A GALNT9 CHPF SPTB PHF2 SHROOM2 SLC28A1 BTBD16 QSOX1 ADNP DNAH17 SPARCL1 KRT28 ZCRB1 PLEKHS1 DUSP7 CYP20A1 PXDNL TRANK1 USP48 NFE2L1 DHX33 SKAP1 NELFCD VPS36 FRAS1 MICALL2 ZNF469 DSG1 USP45 BANK1 NCOR1 ADGRF5 PTPN14 ADHFE1 FRMPD1 FCRL3 C1orf210 OR1F1 FGD4 KLHDC8B CHIC2 SP1 AMBRA1 KIAA1328 SAFB2 S1PR3 HERC1 IL4I1 ADAM2 PLCH1 RASSF4 ERN1 GPR78 SLC41A1 EIF4G1 PDLIM7 SUCLG2 ARSG EP300 THAP6 SLC9B2 MYO18A MYH4 EPN2 TRPV5 FOLR3 SAXO6 WASF3 PRKACG HOXD8 OR9Q2 AKIRIN2 SNAPC4 MYH15 ACE KY ELL RAB3GAP2 ENOX2 TIAM2

Column: pgen.1004772.s004.xlsx-794_308-Gene_symbol
Genes (352): C6orf132 MPDZ HEXA ZNF540 NCOR2 SMPX EIF2B5 CALCOCO2 CEP85L PDIA5 MUC4 GCGR DMD NWD1 AHRR FREM3 ZNF165 RAI1 RMI2 LTA4H GLS2 TUT1 ELMO3 PARP12 UGT2A3 GLRA3 AGPAT1 NCAM1 RANBP6 SCNN1G RIPK3 AUH CMIP SLC13A1 DOP1B CHRM5 SIM2 ACACB ANKRD13A LRP1B OTUD5 MSMB IL17RA NLN CDC16 ACSL1 CPA5 WDR25 PYGL NHLRC2 UBE3A SLC9A5 TECPR1 COL6A1 SLC39A12 MEX3B ASCC2 FZD10 CDH20 FAM234A MATK ABCB1 NAIP PKD2L1 GPRC6A MYH6 VWA8 ZNF205 MED16 LST1 ATP4A ABCG8 QSER1 UNC80 SCYL2 KRT71 ACSM4 TBXAS1 SIPA1L3 CLIC6 RRP12 NAXD ANKRD17 ADRA1D LCA5L DOCK10 EML2 WDR43 OSBPL10 SP1 DACH1 DLG4 PGAM5 ZNF71 NAB2 OBSL1 TFDP1 CTU1 RUNX1 PLEKHG3 ZNF735 MYOM1 TBC1D9 CHCHD5 SH3BP5 CERCAM DAZAP1 NPAS2 ABAT ADAR SEC16A MIB2 RASAL3 CCN1 IFT56 AGRN SOD2 MARCHF8 TBX19 EHBP1L1 NOXO1 RBFOX1 MAP4K1 RAG2 E2F1 TNFRSF25 AKAP12 CHRND BEND7 KIF18B PLEKHG5 TJP3 ZBTB35 TEX11 DLGAP4 F2RL3 SERPINA4 DAB2 SMARCA1 C3 NCLN PLBD2 ABCA13 RIF1 CCNT2 INTS12 STAB1 PSTPIP1 ARPC1B FGF4 ATP1A4 SPAG17 TIMELESS POSTN ALDH2 IGSF5 TMX4 MYOCD NLRP8 TSNARE1 ECM1 LARP4 KCNB2 LRRC66 FRMPD4 PPDPF ADAM18 KIF26B PNMT HHATL TUBB3 TPGS1 MICALL2 NEDD9 CCDC136 GOLPH3 OR6P1 GALNS JAML PLCB1 COL4A2 CKAP2L CAMTA2 SCIN TMTC2 ABCA2 CFAP47 ZIC1 FREM1 XDH TJP2 CCDC186 MOSPD1 PTGIS APOBEC1 BBS9 CELSR2 SPIB NPTX2 C12orf60 DSP VWDE KLF17 DENND4C MFSD2A TTF2 ADAMDEC1 SREBF1 FAM9C TRPM1 TTC22 SVEP1 GIGYF1 LAMA1 NOTCH3 EP400 PAIP1 FAM13A USP31 TMEM168 RMND1 LAMA5 TPCN2 DGKH MECOM OR10A6 TMED5 TMUB1 XPO5 RAMP3 SDK1 GABRA2 SUGCT NCOA3 SRCAP PKDREJ ALDH16A1 QRFPR MAPRE1 BRWD1 RNF141 HIVEP1 ANO5 AFG2A RBPJL TYK2 MAZ OR51G1 PGCKA1 CARS2 WWC3 LAMB1 PSMD9 TNFRSF13B ATP13A3 SEMA4C PSMA8 MBD6 LAMA3 PRODH GPATCH2 RETREG2 ATM SZT2 TRPM2 ITGA2 IGFN1 ZBTB46 TTLL4 P3H3 TEAD1 EFNB1 TTLL5 AKAP4 KRIT1 RBM11 FLNB NKG7 RASSF10 SERINC2 WDR81 ADGRB1 SERTAD4 RAPGEF4 PROB1 LRRC7 NRIP1 MAP7 VPS37C PUS7L SEMA4D FXR2 URB1 AGFG2 MAP2 PKHD1 NEFM ZNF555 KIF23 ZNF778 TGM5 DROSHA USP6 TGM7 CLPTM1L LRWD1 DMGDH ZNF28 NRDE2 MGRN1 AGTPBP1 FNDC5 LPCAT2 STOX2 DNAH17 GIN1 TESC LTBP3 TSPAN3 LRTM3 IDO2 ZNF414 TACR3 PDHB IER2 SCN4A SIGLEC5 AP1M2 GHDC FAM178B AKAP13 ZNF620 GLT6D1 PPBP DHTKD1 OR52I1 WIPI2 HSD11B1 LGALS14 CALD1 ZNF229 PLXND1 UGGT2 HCFC1 PLA2G4D CYSLTR1 MYCBP2 ZNF862 SPATS2 PUM3 ZCWPW1 PLXNB1

Column: pgen.1004772.s004.xlsx-820_316-Gene_symbol
Genes (660): PHC3 ZNF598 CTNNA2 TET3 SPTBN5 PTGER1 ETAA1 ZNF136 PI16 SBK1 TRDN OR52H1 CUBN PIF1 SCN7A KIF18B FHDC1 SPEM1 MESP2 SFXN5 EPX SAAL1 FLG2 OR7G1 MOB3A USP47 ZNF609 FSD1L RIOK1 PGGHG SMC2 INO80 CDK2AP1 OR6C3 ACSF2 ARHGAP40 C18orf63 PALM3 VCL ZACN PGLYRP3 OR6C4 ABCA4 SYN3 CCDC116 DCC ASPNAT HEPH OR2A2 KLK2 SBNO2 DNAH12 H3C13 BEGAIN CNTNAP2 EVC2 TMEM102 ADGB ADAMTSL3 NOB1 VWA5B2 CAMK4 TRIM15 PHRF1 RELN TMEM40 BCO2 PROKR2 DMRTA2 KY CPM ALDH7A1 ALMS1 COL4A5 EME1 TBC1D8B POLL REV3L RRM2 C14orf93 ULBP1 CDK5RAP1 GCC1 CRB2 HTR7 CLMN FOXE1 CACNA1G KDM2B DCT TRERF1 LPO FRMPD2 VAC14 AMOTL2 ENGASE THADA DCAF4 UBQLNL AMOT FES STON2 SOWAHA COL18A1 NCAPH2 KIAA0232 SYDE2 NID2 NCOR1 MYH7B RNASET2 BAG3 ZNF14 TIMELESS ZC3H8 ABCA9 OR2T27 TARBP1 FERRY3 RIMBP2 TIGD4 MTMR4 OPA1 NUP43 EEF1D TBC1D14 ZNF239 RARS2 FNIP1 PLLP FLI1 PHAX FGD5 TNFRSF4 CABLES2 OR2Z1 CFAP96 DNAH2 OXCT1 SNRNP25 KCNQ3 PPP1R16B HYOU1 TET1 MAN2B2 C16orf89 FBLN2 THBS2 SMCO1 ZBTB9 SLC37A3 PRPF38B B4GALNT4 CTU2 ARSL CTAGE1 PLEKHA7 PRKAR2B APC2 THSD7B MAP1S ATP5PD PSMF1 MARCO NCAM1 EPC1 LPIN1 ITPR1 NELL1 HGFAC MICAL3 ORAI1 FER1L6 TAPBP BPTF GPR179 COMT ACADVL SORCS1 ADAMTS12 MEGF9 NAA15 CEMIP PZP LMNTD2 LBR CAVIN4 CFAP251 SP100 PAM SCARB2 ZNF516 CPNE8 KPNA7 LAMB4 SCRN2 POMGNT2 ZC3H12D SBSN RASSF1 EIF3I ELN TACC3 DNAH9 TMPRSS13 S100A7A GAREM2 CAV3 ROS1 COG2 TKFC PIK3C3 MLYCD NES TEPSIN LZTS2 PHLDB2 C5orf52 TRIM58 HS3ST4 VWDE PNPT1 SRP19 CLEC7A EGFR PDCD7 SSTR3 SERPINA9 CREBBP CDKL4 WDFY4 SLIT1 TMEM38B EXPH5 BLNK OS9 GPR20 TUBE1 SI CCDC166 ABCC3 OR4L1 DIPK1C MYC VWA2 HPSE2 RIPK2 CDON ADGRD2 SAMD9 ABCA7 HTT FLT4 SUGP2 CSGALNACT2 ITGA9 AFG1L TAOK3 PSD2 SMARCA4 LMF2 ABCB1 DNHD1 ENDOV KLHDC7A RRM1 TMA16 TBP WDR54 POU6F2 ANKRD28 SCGB2B2 C2orf81 NOP53 ESPNL MAP6 BTN2A2 ZFP2 ELAPOR1 SLC2A5 YY1AP1 SPEF2 GNB1L LVRN PRKG1 HPX C19orf18 OSCP1 ZNF599 GOLGA1 DLD OGDHL SEL1L MFSD1 SPMIP10 IFNB1 VWA5A WDR90 SLC43A2 SACK1H AIFM3 GALNT15 CALCR IFNL1 POLDIP3 LGI1 PTH2R DRAM1 GPC6 ADAMTS18 RAD51B STK17A MAN2A1 NUP98 NOL6 ATG2B NUFIP2 HJURP TGM4 FCGBP CHPT1 IGFALS GAK ING1 RNF213 SYT4 DUSP4 SNTA1 RAG1 NEIL3 UNKL IGSF22 ZNF331 MUC2 EFCAB13 SLC47A1 A2ML1 CD163 SCAF4 TFB2M SYT16 PRX LAMA5 COL24A1 DCHS2 PLCL1 OR1L1 LRPPRC IRS4 ATOH1 CCHCR1 COL28A1 MFSD6 NACC1 MUC22 TUBGCP5 HHIPL1 MRPL17 DNAJC12 RHBDD2 RFX6 NKX2-5 CDO1 CACNG3 ELOVL5 ZNF286A KIAA1549 GSDMC OR2M2 IVL SLC28A3 FSIP2 MYO18A MRGPRX3 KIF14 ZNF763 ZWINT TRIP4 LCE4A SMPDL3B CDHR2 TMEM126B SKIDA1 ICA1 ASB4 SEC23IP ADAMTS9 NBR1 OTUD1 ARL6IP4 FGD2 SLC35F2 DMRT2 AKNAD1 ABCB6 BTNL8 ITLN2 SLC2A11 ZNF623 SHPRH TMTC2 NME9 SLC45A4 UBAC1 SERPINB10 OR56B4 ZNF827 ALDH3A1 SPEG KRT5 ATP8B2 KCTD11 PLEC REXO1 MTHFD2L CHRNB4 SCNN1B WSB2 TOB2 FCAMR CAND2 HK1 ZFP57 OSBPL5 ASNS RABEPK DOCK2 VPS13D SRARP OR6C65 SAA1 OR10A5 NDUFAF5 TEX2 FLG IL4R DNAJB8 RNF224 ADAMTS2 KLHL40 SETDB1 NAPRT CUEDC1 GPSM2 PUS7L CCBE1 ATP13A1 WNK2 ORC3 ALDH1B1 ACSM4 BTBD8 FOS RHPN1 CD163L1 KIF17 TNS3 MYO1F LRRFIP1 DMAC2 JPH4 CATSPERD CCNL1 GALM ADGRG4 GGH SYNE1 TDRD10 NPVF GYG2 ZSWIM2 A2M CA4 GHR LSR ACSM5 GPRIN2 FEZF2 HSPB7 PWWP3B ZNF454 DRG2 GABRG3 TRIM16 KPRP RTL3 ARID2 ADAMTSL4 SP5 SLC24A4 ITPRID1 SPOCD1 ERO1A WWP2 TMEM260 FXYD4 IBTK ARHGAP32 COL4A6 UBQLN3 PSMD6 TOPBP1 PCDH11X PNPLA7 AGRN SH2D1B IL36A RTL8B FHOD3 ACSM1 ARHGAP17 KRIT1 ARHGAP20 RNF43 OR5C1 VWA8 CCR10 CAPN3 SCNN1D FBN1 SPTA1 MUC5B OR2G3 ANXA9 OR6C76 RXFP3 CELSR2 NID1 NACA2 SLC6A1 SERPINA5 WWOX PDCL GPATCH4 SERPINA3 ARF5 APEH MUC16 SDK2 EPHX2 HES2 OR6C2 RHBG INSC SLC34A2 WRAP53 CCDC167 NDUFS7 MICU2 MED8 SLC25A25 PTBP1 ZNF799 NFE2L1 RC3H2 TNRC18 PROSER3 ANKS1A MPPED1 SEMA6C NEK11 SBF1 SETD5 ZC3H12C DYSF NR3C1 BCKDHA MISO1 FRS3 DNAH17 TMEM121B PTPDC1 TMEM218 PSORS1C1 SLC39A12 HKDC1 KCNQ4 MCHR1 YDJC CDC14A LMTK1 TTI2 OGA DGCR8 SCRIB ALKBH6 HAPLN2 ERRFI1 LSG1 COG5 RIPOR3 KCNA10 TUBA3E ATE1 MUC1 NCKAP1 DENND4A MIA2 IFFO2 ADCY2 NPHS1 NR2C2 IL12A KPNA5 DNAH5 DNTTIP2 GSDMD GSE1 TXN2 DRC7 CFAP44 BPIFB6 PON2 JAG1 CYP2W1 NT5DC3 TTC29 IHH ROBO4 CELSR1 MED15 ANK3 FAAP100 PTPRQ AGBL4 HEATR5B PALLD OR51E1 GBP2 S1PR5 PMS2 SLC1A2 TBX15 C6orf132 KCP ZNF687 CHLSN SLC2A10 MREG CACNA1H SLIT3 PIWIL1 SAGE1 HADHA BCAR3 COPG1 FAM171B TMEM129 LRRK1 PHF8 SEMA3E CYFIP1 KLHL30 SLCO2A1 ALPK2 SSUH2 ARMC12 SYCN NINL NR5A2
